Paper: PMC12658188
Gene lists read by software from the paper's tables and supplementary files (Rummagene). Names were converted to human gene symbols, whatever the organism studied; row order is not kept.

Column: 41467_2025_66447_MOESM1_ESM.pdf-0-Atom
Genes (22): ATP5PF, BBS9, C12orf57, C2, C3, C4A, C5, C6, C7, C9, F10, F2, F3, F5, F7, F8, F9, NUCLEOLIN, PLAC8, POLR3H, SUPT20H, TBL1XR1
